Paper: PMC8100457
Gene lists read by software from the paper's tables and supplementary files (Rummagene). Names were converted to human gene symbols, whatever the organism studied; row order is not kept.

Column: table3.xlsx-S1-Table_S1_1_699_glycolysis-related_lncRNAs
Caption: Click here for additional data file
Genes (62): NUP160, HK2, PRKACA, PGP, PFKFB3, NUP85, SEH1L, NUP35, NUP43, ENO1, PPP2R1B, PFKP, PKLR, NUP205, PKM, PGAM1, GAPDH, PPP2R5D, TPI1, ADPGK, NUP62, NUP153, PRKACB, ALDOA, POM121C, PFKM, HK1, NUP188, NUP133, PPP2CB, NUP98, PPP2R1A, SEC13, GNPDA1, NUP93, PFKFB1, PGK1, TPR, RANBP2, NUP210, NUP88, NUP214, ALDOB, NUP54, RAE1, HK3, NUP50, ENO3, GNPDA2, POM121, PPP2CA, PFKFB4, NDC1, NUP58, BPGM, NUP155, GPI, NUP107, GCK, NUP37, ENO2, AAAS
